Paper: PMC11785736
Source: Rummagene, which extracts columns of genes from supplementary tables. Genes are given as human symbols even where the study used another organism, and not in the table's order.

Column: 41467_2024_54716_MOESM1_ESM.pdf-1-Unnamed_0
Genes (48): ESF1, DDX10, UTP3, IMP4, NOP58, WDR43, WDR12, NOLC1, NIFK, NOP14, RCL1, BUD23, NOP9, RRP9, RRS1, FCF1, NOC4L, RPF2, TMA16, EMG1, RRP12, WDR75, RIOK2, MRTO4, GRWD1, HEATR1, UTP18, UTP15, NOL6, NOP16, KRI1, PWP2, KRR1, NOC2L, NOM1, LTV1, PDCD11, TSR3, DDX47, FBL, PES1, IMP3, AATF, BMS1, UTP11, WDR36, NSA2, RPF1

Column: 41467_2024_54716_MOESM1_ESM.pdf-1-Unnamed_1
Genes (52): RPS3, RPL10, RPL6, RPL30, RPS14, RPS21, RPL4, RPL19, RPS26, RPS16, RPL11, RPS24, RPL14, RPL3, RPL23, RPL39, RPS17, RPL36, RPS15, RPL37A, RPS4X, RPL8, RPS12, RPS10, RPS2, RPS11, RPS6, RPL12, RPL28, RPL7A, RPS13, RPL5, RPL21, RPL7, RPS5, RPLP0, RPL17, RPL26, RPS8, RPL27, RPS9, RPS27A, RPS7, RPLP1, RPL3L, RPS29, RPL9, RPL35A, RPS20, RPS3A, RPL27A, RPL35

Column: 41467_2024_54716_MOESM4_ESM.xlsx-SD4-Egg_Nogg
Genes (186): EIF3D, RPLP0, CCT7, FOXO3, PTGES3, KCNQ4, SP5, SLC35C1, RPL19, WDFY2, FOXP4, P4HB, PNO1, NPSR1, SYT2, CNTNAP1, CNGA2, FOXK2, ACSL6, TRIO, DYNLL2, SLC28A3, SLC47A1, TNNI1, SLC17A6, TNNT2, RPS19, SLC24A4, HMCN1, TUBA1A, RPS5, CPLX1, MRC1, EPHA5, TPT1, VKORC1L1, ACSL4, CAV1, FABP7, DNM1, SLC4A7, RPS25, EEF1A1, NSA2, PADI1, ERBB2, CRISP2, RPL35A, ALYREF, SYT16, GGH, EEF1B2, SLC5A8, SYT17, ANK2, CA4, PDLIM5, STAB2, SLC34A2, SEMA5A, PLCB4, ADGRD1, SELENOW, SLC13A1, PDE9A, ATP2A2, MPDZ, RPL37A, FABP3, CAPN9, NRXN2, TMPRSS6, CRABP1, SUMO2, ST14, CPB2, GALE, EYA1, EYS, GRIN2B, FOXJ2, RPL6, PLAC8, RPL27A, ACE, LAMA2, DLG3, DCAF13, CELF4, DYNLT5, RBM38, FBL, ALPL, RPL18, HSPA1A, TEKT4, SYT11, METAP2, CHRNA7, SALL1, CRACR2A, MMEL1, TEKT3, USP5, TRPA1, MIP, SGK3, COL4A2, FHAD1, CA2, SERPINB6, GRID1, PLS3, PKD2, SMTN, POU3F4, CTSL, SLC26A2, SLC26A5, SLC13A5, CUBN, EEF2, UNC13C, CTRB1, FHL2, NIM1K, RPL23, RPS12, F12, CTSB, PRKACB, MT-ND1, CPB1, CCNB1, MEGF11, TEKT1, ACTB, ERO1B, H3C2, LGALS9, FAM177A1, SLC39A6, GRIA2, KLF11, FEZF2, JPH3, KIF26B, EPHA6, KLC1, MT-CO1, PKD1L2, PALS1, SLC17A5, RABIF, CROCC, GRIK1, RPL17, RPL13A, HES1, HMX3, LENG8, UNC5B, MEF2C, PES1, KYNU, SNAP25, NTN1, GRIK3, LHX1, AMD1, PDE3A, BHMT, SLC20A2, PRSS8, FGFR4, RBM24, DAZAP1, TEKT2, SIX2, ROBO3, SELP, RPS3, RPL9, RPS24, ESRP2, RPL3

Column: 41467_2024_54716_MOESM4_ESM.xlsx-SD5-Egg_Nogg
Genes (49): UNC13C, SLC18A1, VDR, BSX, GNRHR, EGR1, CHRM5, UNC80, TRPM2, JPH3, HSP90B1, CAMK2G, ATP2A2, DCLK2, GATA3, TTC16, PRKAR1A, KIF26B, PITX1, C1QTNF3, GPR83, BHLHE22, TNNT2, COL4A2, TMSB4X, TTN, GCH1, IRGC, CPLX1, C1QL4, CHRNA7, PTPRD, MEGF11, TNNI1, KCNB1, UNCX, SYT11, SNAP25, NOS1AP, MPDZ, GNAL, RGS7, GGACT, PDLIM5, LAMC3, GRK3, ANKMY2, CRYAB, EBF3

Column: 41467_2024_54716_MOESM4_ESM.xlsx-SD6-EggNOGG
Genes (196): RPS7, HSPA9, RPSA, RPS15, ELOF1, RPL37, RPL7, MCM3, RPS29, NOP58, RPL31, RPS21, MAT1A, RPL17, RPS26, RPS5, EIF3G, HMG20A, RPL18A, EIF4A2, ATP5PO, EEF1A1, PPM1G, UQCRFS1, RSL24D1, RAD23A, EEF2, VARS1, PGK1, RPL27, PARP1, PA2G4, FGFR1, RPS13, DKC1, ATP5MF, MT-ND4, RPL22, LSM14A, SLC6A19, PRMT8, GNL2, EEF1B2, ALYREF, H3-5, RPS4X, RPS2, DDX56, RPS3A, FAU, RPS12, RPL13A, RPL11, RPS27L, DHX16, MRTO4, STXBP5, SUMO2, PNO1, EEF1G, CCT6A, MSI1, SERBP1, MAK16, RPS16, ANAPC11, YWHAE, NARS2, GPT2, NHP2, RPS14, TIMM17B, CS, HMGB1, CBX1, YBX2, KLF5, ATP5F1C, RPS23, ALDH1L2, LAMB1, H2AZ1, MRPL51, ATP5F1A, PPIF, GTPBP4, VDAC3, RRS1, NOP56, RPL29, ATP5PB, ATPAF2, NAP1L4, RPL34, RRM2, RPL23, RPS25, PCNA, RPS8, DDX39B, RPL4, RPS27A, DAZAP1, HSPD1, EIF3D, MRPL12, FLOT2, HMGB2, NSA2, NOP10, CELF4, SRSF2, DBI, RPL18, RPL23A, PABPC4, ANP32A, MKNK1, RACK1, RPL37A, ALDH2, RPL19, SRSF7, DNAJA2, TUBA1A, STIP1, RAN, RPL32, RPS19, ETFB, SSB, LBR, UBA52, RPL14, FBL, EIF3F, BAZ1B, RPL5, RPS10, GAR1, CCT4, RPL7A, TIMM13, RPL35A, RDX, FGFR3, EIF3H, ATP5MC2, EIF3I, SLC25A3, RPL27A, RPL8, RPL39, RAB6B, COX6B1, SET, FGFR4, RPS24, AHCY, ATP5F1B, PHB1, SUPT16H, SRSF10, RPL24, H3C2, PABPN1, RPS3, EIF1AX, CCNT2, TPT1, NCAPH, MCM4, RPS6, DDX6, PSMA3, RPL10A, RPS11, RHOA, RPLP0, NACA, RPS20, SNU13, EIF5A, RPL13, ANP32E, KPNA4, CTPS1, RPL12, CNBP, AGO1, CYCS, EIF3C, RPL36, TMEM14C, PTGES3, RPL6

Column: 41467_2024_54716_MOESM4_ESM.xlsx-SD8-Gene
Genes (129): NUP107, RRP12, RAE1, PWP2, IMP4, MRTO4, RPS6, RPS20, RPS4X, XPO5, RRP9, RPL37A, GRWD1, RPL10, NOP9, RPS11, WDR43, RPS29, UBTF, PES1, MPHOSPH10, RPS7, RPL26, RRS1, RPS9, RPS12, KRI1, HEATR1, PDCD11, TSR3, RBM19, RCL1, RPL4, TMA16, XPO1, GAR1, RPLP0, RPS13, SEC13, DCAF13, DDX24, RPS17, RPL39, EMG1, NOC4L, RPL23, UTP18, NOP14, RPS10, RIOK2, NSA2, RPL18, FBL, MDN1, RPL5, RPL27, NIFK, RPS26, RPLP1, DDX10, RPL21, UTP11, NIP7, RPL36, RPL17, RPS15, LTV1, RPL9, SDAD1, RPL7A, RPL28, AATF, RPL11, RPL12, RPS24, RPS3, IMP3, DDX47, RPS21, TBL3, UTP3, NOC2L, WDR46, KRR1, RPL3, PCNA, NOP58, NUTF2, RPL18A, WDR12, RPL24, DKC1, RPL30, RPL19, WDR36, NOLC1, RPF1, RPS27A, NOP10, ESF1, RPL8, RPF2, UTP6, WDR75, RPS16, BUD23, NGDN, RPL35, BMS1, NOM1, RPS3A, RPL14, RPL7, RPS5, RPL35A, RPL6, NOL6, RPS14, RPLP2, FCF1, RPL27A, GNL3L, EIF4A3, RPL3L, PNO1, NOP16, UTP15, RPS2, RPS8
